Paper: PMC3288198
Gene lists read by software from the paper's tables and supplementary files (Rummagene). Names were converted to human gene symbols, whatever the organism studied; row order is not kept.

Column: v1.xml-Table_1-Unnamed_0
Genes (11): HDAC1, HDAC10, HDAC11, HDAC2, HDAC3, HDAC4, HDAC5, HDAC6, HDAC7, HDAC8, HDAC9
